Paper: PMC10851807
Gene lists read by software from the paper's tables and supplementary files (Rummagene). Names were converted to human gene symbols, whatever the organism studied; row order is not kept.

Column: IANN_56_2313671.nxml-Table_1-Gene
Genes (18): ATF3 COL16A1 CPNE7 CXCL2 CXCL5 CXCL8 DIO2 EMP3 IER5L KLF6 PGAM1 PTGS2 PTP4A1 SAMD11 SHC2 SLC4A4 TMEM35B TNFAIP3
